Gene lists read by software from the paper's tables and supplementary files (Rummagene). Names were converted to human gene symbols, whatever the organism studied; row order is not kept.

Genes (1543): A4GALT ABCC6 ABHD6 ABR ACAP1 ACAP3 ACBD4 ACE ACKR4 ACSF2 ACTL6B ACVRL1 ADA2 ADAM28 ADAM8 ADAMTS13 ADAMTS14 ADAMTSL3 ADGRB3 ADGRE2 ADGRG6 ADGRL2 ADIPOR2 ADIRF ADRB1 ADRB2 AFAP1L1 AFF2 AGAP1 AGAP3 AGER AGRN AHNAK AIM2 AJAP1 AJUBA AK1 AKAP11 ALCAM ALDH3A2 ALDH3B1 ALDOA ALS2CL AMDHD2 AMOTL2 AMPD2 ANGPTL1 ANK3 ANKRD11 ANKRD27 ANKRD29 ANKRD46 ANKS1A ANO1 ANXA1 ANXA3 ANXA4 AOAH AP1M2 AP1S3 AP4M1 APBB1IP APC APLP2 APOBEC3C APOBEC3F APP AQP1 AQP4 AQP9 AR ARAP3 ARF5 ARHGAP15 ARHGAP21 ARHGAP22 ARHGAP31 ARHGAP44 ARHGAP9 ARHGEF10 ARHGEF12 ARHGEF16 ARHGEF2 ARHGEF26 ARHGEF3 ARHGEF35 ARHGEF4 ARHGEF40 ARHGEF5 ARHGEF9 ARL6 ARL6IP1 ARL8A ARMC10 ARMC6 ARRB2 ARRDC5 AS3MT ASGR2 ASH2L ASIC4 ASTN1 ATG3 ATG4C ATG4D ATOH8 ATP11C ATP13A4 ATP1A1 ATP1B1 ATP2B4 ATP6V0B ATP6V0E1 ATP7B ATP8B4 ATXN2 AVPR2 B4GALT4 B9D2 BAG1 BAIAP2 BASP1 BBS5 BBS9 BCAS3 BCAT1 BCKDK BCL2A1 BCL2L2 BDKRB1 BEND7 BEX1 BEX3 BFAR BFSP1 BHLHE22 BICD2 BID BLK BLM BLNK BMP6 BNC1 BNIP2 BNIPL BPIFB2 BRD2 BRD3 BRI3 BRINP1 BRPF1 BRWD1 BSDC1 BSPRY BST1 BST2 BTBD3 BTBD6 BTC BTNL9 BUD13 C10orf67 C11orf52 C19orf33 C1QTNF2 C1QTNF5 C1R C1S C1orf115 C1orf116 C1orf198 C1orf210 C1orf35 C3 C3orf52 C6orf136 C8orf58 CA2 CA4 CA5B CAB39L CABCOCO1 CACNA1D CACNA2D2 CACNA2D3 CACNG4 CAD CADM1 CAMSAP2 CAPN2 CAPZA1 CASZ1 CAT CAV1 CAV2 CAVIN1 CAVIN2 CBFB CBLN4 CCBE1 CCDC167 CCDC28A CCDC85A CCDC88B CCDC9B CCK CCL11 CCL13 CCL19 CCL24 CCL8 CCM2 CCNB3 CCR10 CCR7 CD164 CD19 CD209 CD27 CD33 CD37 CD4 CD48 CD55 CD69 CD79A CD8A CD8B CD96 CD99L2 CDA CDC14A CDC23 CDC42BPA CDC42BPB CDC42BPG CDH1 CDH13 CDH19 CDH22 CDH5 CDHR3 CDK14 CDKL1 CEL CENATAC CENPO CENPW CEP170B CEP83 CEP85L CERS2 CFAP107 CFAP20 CFAP36 CFB CFI CFLAR CGN CGNL1 CGREF1 CHCHD2 CHCHD4 CHCHD6 CHEK2 CHKA CHRDL2 CHRM2 CHRM3 CHST1 CHST10 CIMAP1C CISD2 CIT CKLF CLC CLDN18 CLDN3 CLDN4 CLDN7 CLEC10A CLEC11A CLEC14A CLEC3B CLEC4A CLEC4D CLEC4G CLEC5A CLEC7A CLIC3 CLIC5 CLN6 CMAS CMTM7 CMTM8 CNFN CNKSR1 CNNM3 CNNM4 CNPY3 CNTN6 COBL COG1 COG7 COL10A1 COL11A2 COL12A1 COL14A1 COL4A2 COL4A3 COL4A4 COMP COMTD1 CORO1A CORO1B COTL1 COX4I2 COXFA4L3 CPNE2 CPNE5 CPSF4 CPXM1 CPZ CRACDL CRACR2B CREB3L1 CRELD2 CRIP1 CRIP2 CRLF1 CSK CSNK1E CSNK2A1 CSTPP1 CTBP2 CTDSP2 CTDSPL CTF1 CTHRC1 CTNNA1 CTNNBIP1 CTNND1 CTNND2 CTSK CTSS CTTN CTTNBP2NL CTXN1 CWC15 CWC25 CXCL12 CXCL13 CYB561 CYB561A3 CYBA CYBB CYBC1 CYCS CYGB CYP1B1 CYP3A5 CYP3A7 CYP4B1 CYP4Z1 CYRIB CYSTM1 CYTH2 DAAM1 DAB2 DACH1 DAG1 DAPK2 DAPK3 DCAF7 DCTPP1 DDAH1 DDAH2 DDX23 DENND2A DENND3 DENND6A DERA DERL2 DERL3 DGAT2 DGCR2 DHRS12 DHRS2 DIAPH2 DIDO1 DIPK1B DIRAS1 DISP1 DLGAP4 DLL4 DMAC2 DMAP1 DMTN DNAJB9 DNALI1 DOCK10 DOCK3 DOCK4 DOCK9 DOK3 DOK6 DOK7 DPEP1 DPYSL2 DPYSL3 DRAM2 DRC4 DSTYK DUOX1 DUSP2 DUSP3 DUSP6 DYM DYNC1H1 DYNC2I2 E2F3 E4F1 EAF2 ECI1 EDA EDN1 EDNRB EEF1B2 EFCC1 EFNA1 EFNB1 EGFLAM EHD2 EIF2AK2 EIF3F EIF3K EIF3L EIF3M EIF4A1 EIF4EBP1 ELOF1 EML1 EMP2 EMX1 ENHO ENKD1 ENTREP1 EPAS1 EPB41L2 EPB41L4B EPB41L5 EPCAM EPHX3 EPN2 EPOR EPPK1 EPS8L2 ERBB2 ERBB3 ERI1 ERMP1 ERRFI1 ESAM ESRP1 ESRP2 ESYT3 ETFB ETV5 EVA1A EVX1 EXOC2 EXOC3L1 EXOC7 EXOSC10 EXOSC5 EXPH5 EZR F13A1 FAM107A FAM124B FAM131A FAM131C FAM161B FAM167A FAM174B FAM178B FAM184A FAM20C FANCC FAP FARP1 FARSA FASTK FAXDC2 FBLN2 FBXL2 FBXL6 FBXO21 FBXO22 FBXO25 FBXO41 FBXO7 FBXO8 FCAR FCER1G FCGR2A FCGR2B FCMR FCN1 FCRL2 FCRL5 FCRLA FFAR2 FGD5 FGF7 FGL2 FHL2 FIBIN FKBP11 FKBP1B FKBP4 FLT4 FNDC4 FOLR1 FOLR2 FOXA2 FOXF1 FOXF2 FOXN3 FOXP1 FOXP2 FRY FRYL FRZB FTHL17 FUBP1 FUT6 FXYD5 FYB1 FZD5 FZD6 FZD8 GAB1 GABARAP GALNT18 GALNT5 GAPVD1 GBA3 GBGT1 GCA GDF6 GDPD3 GEMIN5 GFOD2 GGN GHR GIGYF2 GIMAP6 GIMAP8 GKAP1 GKN2 GLIPR1 GLUD1 GLUD2 GMPPB GNA11 GNAI2 GNB1 GNG11 GOLGB1 GPC4 GPD1L GPIHBP1 GPM6A GPM6B GPR107 GPR18 GPR183 GPR39 GPR65 GPR84 GPRC5A GPX1 GRAMD2A GREM1 GRHL2 GRIA1 GRK5 GRM8 GSK3B GSTK1 GSTP1 GTF2IRD2 GUCY1A2 H3-3B H4C3 HACD1 HAPLN3 HARS2 HCLS1 HDAC6 HECW2 HERC2 HERPUD2 HGF HID1 HIF1A HIGD1B HIP1 HIRIP3 HLA-DMB HLA-E HLA-F HNRNPA1 HOMER3 HOPX HOXB5 HOXC4 HOXC6 HOXC8 HOXC9 HPCAL1 HPGD HPS5 HPS6 HPSE HS3ST2 HSBP1 HSD17B14 HSD17B6 HSF1 HSPA4 HTR2B HTT IBA57 ICAM2 ICAM3 IDH2 IFI16 IFI27 IFITM1 IFNGR1 IFT140 IFT57 IGDCC4 IGF1 IGF1R IGFALS IGLL1 IGSF6 IKBKE IL11 IL13RA2 IL16 IL17RE IL1B IL1RN IL20RA IL23A IMPDH2 INF2 ING4 INO80 INPP1 INPP5A INSL3 INTS3 IQCN IQGAP2 IQSEC2 IRAG2 IRF2BP2 IRF6 IRX1 ITGA10 ITGA3 ITGB2 ITLN2 ITM2A ITPR3 ITPRID2 ITSN2 JADE1 JCHAIN JDP2 JPH1 JSRP1 JTB JUP KANK2 KANK3 KAT5 KCNAB2 KCND3 KCNH3 KCNK15 KCNK17 KCNMB4 KCNN4 KCNQ2 KCNS3 KCTD2 KCTD3 KDF1 KDR KHDRBS2 KIAA0232 KIAA0408 KIAA0753 KIAA1217 KIAA1328 KIAA2013 KIF13B KIF17 KIF26B KIFBP KIRREL2 KLC3 KLF13 KLF16 KLF6 KLF7 KMO KRABD4 KRT19 KRT4 KRT7 KRT8 KRT81 KRT83 KRTAP2-4 L3MBTL4 LAMA3 LAMA5 LAMB2 LAMB3 LAMC2 LAMP1 LAPTM4A LAS1L LAT2 LBHD1 LCAT LCE1A LCE1C LDB2 LDHB LEAP2 LEPR LFNG LIF LILRA1 LIMCH1 LIMD1 LIME1 LIPH LLGL2 LMAN2L LMCD1 LMNA LMO7 LMTK1 LNX2 LOXL1 LOXL3 LPCAT3 LPIN2 LPIN3 LRCH2 LRP1 LRP4 LRP5 LRRC1 LRRC25 LRRC36 LRRFIP2 LRRN2 LRRN3 LSM10 LTB LUM LY96 LYSMD4 MAL2 MAN2A1 MAN2B1 MAOA MAP1S MAP3K3 MAP3K6 MAP4K2 MAPRE2 MARCHF1 MATN3 MBD4 MBOAT2 MBOAT7 MCTS1 MCU MCUB MDC1 MEAF6 MEI1 MEIS1 MEMO1 MEX3D MFAP2 MFN2 MFSD6 MGAT2 MGLL MIDEAS MIEF2 MINDY2 MISP MKNK2 MKRN1 MMEL1 MMP11 MMP17 MMP23B MNDA MOB1A MOK MOXD1 MPEG1 MPP3 MPPE1 MR1 MROH5 MRPL23 MRPL49 MS4A1 MS4A2 MS4A4A MS4A6A MSC MSI2 MSRB1 MST1R MT3 MTARC2 MTHFD1L MTHFD2 MTURN MUC15 MVB12B MXD1 MYADM MYL12A MYL12B MYO1C MYO1F MYO5B MYO9A MYO9B MYOZ3 MYZAP MZB1 N4BP1 NAA10 NAA20 NABP1 NAMPT NANS NCAPH2 NCBP2 NCF1 NCF2 NCF4 NCKAP5 NCOA1 NCOA3 NCOA5 NCOA6 NCOR1 NCOR2 NDEL1 NDNF NDRG1 NDRG4 NDUFA11 NDUFA3 NEBL NEDD4L NEDD9 NEK6 NEO1 NFE2 NHERF1 NINJ1 NINJ2 NIPA2 NKD1 NKX2-1 NKX2-3 NLE1 NME1 NMT1 NNMT NOPCHAP1 NOS2 NOSTRIN NOTCH4 NPB NPFF NPHP1 NPL NPNT NPR1 NPR3 NR0B2 NR3C2 NRBP2 NSFL1C NSMCE4A NTF4 NTN4 NTNG1 NUDT22 NUMA1 NUMB NUS1 NXF3 NXPH3 NYX OAF OBSCN OCLN OGDH OGFR OGFRL1 OLFML2A OMP OPHN1 OR10H2 OSM OTOF OTULINL OXT P2RY1 P2RY2 P2RY6 P3H2 P4HA2 PABPC3 PACSIN2 PAG1 PALMD PALS1 PAMR1 PAPPA PAPSS2 PARD3 PARD6B PARVG PATJ PAWR PCBP4 PCDH12 PCDHGA12 PCDHGA2 PCDHGA3 PCDHGB4 PCNA PCSK1N PCYOX1 PCYT1B PDCD7 PDCL3 PDE1A PDE1C PDE6A PDGFB PDK1 PDZD2 PEBP4 PECAM1 PEF1 PERP PFKFB2 PGAP3 PGM2 PHACTR2 PHLDB1 PHLPP1 PHPT1 PHRF1 PIAS1 PICK1 PIGQ PIK3CD PIM2 PIP5K1B PITPNM2 PITX3 PKDCC PKP3 PLA2G1B PLA2G2A PLA2G6 PLA2G7 PLAU PLCB1 PLCE1 PLEK PLEKHA1 PLLP PLTP PLXNA2 PLXNB1 PNMT PNOC PNPO PODN PODNL1 POGK POGZ POLA1 POPDC1 POU2AF1 POU2F2 PPFIBP1 PPIF PPL PPM1A PPM1F PPM1M PPP1R12C PPP1R14B PPP1R9A PPP2CB PPP2R5A PPP2R5B PRDM5 PRDX4 PREB PRELID1 PRICKLE2 PRKAB1 PRKCZ PROK2 PROP1 PROSER2 PRPSAP1 PRPSAP2 PRR13 PRRG2 PRRG4 PRRT1 PRRX1 PRSS8 PRX PRXL2A PSAT1 PTGR3 PTK2 PTK2B PTPN14 PTPN2 PTPN21 PTPN22 PTPN6 PTPN7 PTPRB PTPRCAP PTPRF PTPRM PTTG1IP PTX3 PUSL1 PWWP2B PXDC1 PXN PYCARD PYCR1 PYGL QPCT QPRT QRICH2 RAB17 RAB25 RAB33A RAB3IL1 RAB3IP RAB40B RAB5B RAB5IF RAC2 RADIL RAI2 RALA RALGPS1 RANBP10 RANBP17 RAPGEF4 RAPGEF5 RARRES1 RASSF7 RBM17 RBM22 RC3H1 RCN2 RCN3 RDH10 RDH13 REEP5 RELT REPS2 RERG RET REXO1 RFX2 RGCC RGL4 RGS19 RGS9 RGS9BP RHOA RHOBTB1 RHOBTB2 RHOH RHOQ RILPL1 RIMKLA RIN2 RIPK4 RIPPLY3 RMDN1 RNASE2 RNASE3 RNASE6 RNASET2 RNF144B RNF146 ROBO2 ROBO4 ROR1 RORA RORC RPL13A RPL15 RPL17 RPL18 RPL18A RPL29 RPL5 RPLP0 RPP38 RPP40 RPS19 RPS6KA2 RRAS RS1 RTKN2 RUBCNL RUNX1 RXFP1 S100A10 S100A3 S100A4 S100A6 S100A8 S100A9 S1PR1 SACK1E SAMD11 SAMSN1 SART3 SASH1 SASH3 SBSPON SCAI SCD5 SCEL SCN4B SCNN1A SCNN1B SDC4 SDSL SEC24D SEL1L3 SELENBP1 SELL SEMA3B SEMA5A SEMA6A SEMA6C SERINC3 SERPINA3 SERPINB6 SERPINE2 SERPINF1 SERTM1 SESN1 SESN2 SESTD1 SETD4 SFTA2 SGIP1 SGMS2 SH2B2 SH2B3 SH2D3A SH3BGRL3 SH3BP4 SH3BP5L SH3GL2 SH3GL3 SH3RF1 SHANK2 SHARPIN SHC3 SHMT2 SHROOM2 SHROOM3 SHROOM4 SIGMAR1 SIRPG SIT1 SLAMF1 SLAMF7 SLC12A2 SLC16A5 SLC17A9 SLC18B1 SLC1A1 SLC1A3 SLC1A5 SLC25A17 SLC25A4 SLC25A43 SLC27A3 SLC2A12 SLC35E4 SLC37A1 SLC37A2 SLC38A6 SLC39A13 SLC39A8 SLC43A2 SLC45A3 SLC5A1 SLC5A6 SLC60A1 SLC7A5 SLFNL1 SLIT2 SMAD7 SMARCC2 SMOC2 SMPD4 SMR3A SNAI3 SNRNP35 SNX15 SNX24 SNX7 SOAT1 SOD1 SORT1 SOSTDC1 SOX7 SPAG4 SPATA13 SPCS3 SPIB SPINT2 SPNS3 SPOCK2 SPON1 SPRED2 SPRING1 SPRYD7 SPSB4 SPTAN1 SPTBN1 SRGAP2 SRGN SRM SRPRA SRPRB SSBP2 SSR2 SSR4 ST6GALNAC2 ST6GALNAC3 ST6GALNAC5 ST7 STAB1 STAMBP STAP1 STARD13 STARD3NL STARD5 STARD7 STARD8 STEAP1 STEAP2 STOML2 STOX2 STPG1 STX2 STX3 STXBP1 STXBP6 SULF1 SULF2 SULT1A2 SULT2B1 SUN1 SUSD2 SUSD3 SV2B SYCP2L SYK SYNC SYNE1 SYNE2 SYNGR1 SYNGR4 SYNJ2BP SYNPO2L SYT17 TACC1 TACC2 TACSTD2 TAF10 TAF1C TAGLN2 TANC1 TAOK1 TAOK2 TAPT1 TBC1D10B TBC1D2 TBC1D20 TBX2 TBXAS1 TCAF1 TCAP TDP1 TDRD7 TECPR1 TENT5B TES TGFB2 TGFBR2 TGFBR3 THBS2 THSD4 TIMM22 TIMM8A TIMP1 TIMP3 TINF2 TIPE2 TJP2 TLE2 TLE5 TLK2 TLR1 TLR10 TLR9 TM9SF3 TMBIM4 TMC6 TMEM100 TMEM106C TMEM125 TMEM138 TMEM139 TMEM141 TMEM150C TMEM151A TMEM167A TMEM176A TMEM176B TMEM184B TMEM204 TMEM245 TMEM38B TMEM43 TMEM44 TMEM45A TMEM47 TMEM59L TMEM71 TMEM74B TMEM87A TMEM9B TMOD3 TMPRSS2 TMSB15A TNFAIP8 TNFRSF10C TNFRSF13B TNFRSF17 TNFRSF18 TNFRSF1B TNFSF13B TNNC1 TNNI3 TNS1 TNS3 TOM1L2 TOX2 TP53BP2 TPCN1 TPP1 TPPP TPPP3 TPSD1 TRAF3IP3 TRAK1 TREM2 TREML2 TRIM24 TRIM27 TRIM59 TRIR TRNP1 TRPC3 TSC22D1 TSC22D3 TSG101 TSPAN12 TSPAN13 TSPAN18 TSPOAP1 TTC19 TTC39C TTLL7 TTN TTYH3 TUBB3 TUBB6 TUFT1 TULP3 TXNL4A TYROBP UBB UBE2D1 UBE2J1 UBL3 UBTD1 UBXN10 UCHL3 UCK2 UGP2 UIMC1 UNC13B UPK1B USP13 USP39 USP43 USP44 USP54 UTRN UXS1 UXT VAPB VAV1 VCAM1 VEGFA VEPH1 VEZF1 VEZT VIPR1 VMP1 VNN1 VNN2 VPREB3 VPS37B VSIG2 VSNL1 VWA7 VWCE WASF2 WDR12 WDR13 WDR73 WDSUB1 WDTC1 WFDC3 WFS1 WNT10A WNT7A WRNIP1 WWC1 WWC2 WWC3 WWP2 XKR6 YIPF2 ZBED2 ZBED3 ZBP1 ZBTB17 ZBTB32 ZBTB8A ZC2HC1C ZC3H14 ZC3H4 ZC3H7A ZC4H2 ZCCHC24 ZDHHC11 ZDHHC14 ZDHHC18 ZDHHC23 ZFYVE27 ZFYVE9 ZMYND11 ZNF106 ZNF135 ZNF205 ZNF211 ZNF219 ZNF23 ZNF235 ZNF267 ZNF3 ZNF362 ZNF365 ZNF366 ZNF395 ZNF425 ZNF454 ZNF462 ZNF471 ZNF500 ZNF526 ZNF609 ZNF629 ZNF644 ZNF653 ZNF7 ZNF771 ZNRF1 ZPR1 ZSCAN18 ZXDC
Column: 41598_2020_60228_MOESM3_ESM.xlsx-network_attribute_GSE47460-gene_symbol
Caption: The first gene with the highest module membership in module **2**  Supplementary Table 2

Genes (11): BLK CD19 CD37 FCRL2 FCRL5 FCRLA MS4A1 POU2F2 STAP1 TLR10 VPREB3
Column: 41598_2020_60228_MOESM3_ESM.xlsx-immune_genes_signature_GSE47460-B_cells
Caption: The first gene with the highest module membership in module **2**  Supplementary Table 2

Genes (21): AOAH ARRB2 ATP8B4 BCL2A1 CD4 CLEC7A CTSS CYBB FCER1G FCGR2A IGSF6 ITGB2 MAN2B1 MNDA MS4A4A MYO1F NPL PLA2G7 TBXAS1 TNFRSF1B TYROBP
Column: 41598_2020_60228_MOESM3_ESM.xlsx-immune_genes_signature_GSE47460-Macrophages
Caption: The first gene with the highest module membership in module **2**  Supplementary Table 2

Genes (5): CD33 FCN1 LRRC25 PYCARD TPP1
Column: 41598_2020_60228_MOESM3_ESM.xlsx-immune_genes_signature_GSE47460-Monocytes
Caption: The first gene with the highest module membership in module **2**  Supplementary Table 2

Genes (7): AQP9 BASP1 CFLAR NAMPT NCF4 S100A8 S100A9
Column: 41598_2020_60228_MOESM3_ESM.xlsx-immune_genes_signature_GSE47460-Neutrophils
Caption: The first gene with the highest module membership in module **2**  Supplementary Table 2

Genes (21): APBB1IP ARHGAP15 ARHGAP9 CCL19 CCR7 CD27 CD48 CD8A CD96 CORO1A DOCK10 GIMAP6 GPR18 IL16 IL23A PARVG PTPRCAP RHOH SASH3 SIRPG TRAF3IP3
Column: 41598_2020_60228_MOESM3_ESM.xlsx-immune_genes_signature_GSE47460-T_cells
Caption: The first gene with the highest module membership in module **2**  Supplementary Table 2

Genes (453): A1CF ABCA5 ABHD13 ACTA1 ACTC1 ADAM28 ADGRG5 ADRA2A ADSL AEBP1 AGRN AIFM2 AIMP1 AKAP9 ALDH18A1 ALG13 ALPK2 AMY1A ANKRD28 ANP32A AP1AR AP1S3 APOE ARAP2 ARB2A ARFGEF2 ARL13B ARL6 ARL6IP1 ARMCX2 ASB13 ATIC B3GNT5 B4GALT6 BCAS2 BCAT1 BCHE BCL11A BCL2 BCL2L11 BHLHE22 BLK BLTP3B BOD1L1 C1D C5orf46 C6orf62 C9orf78 CA3 CALM3 CAMK1G CAPZA1 CARD16 CARMIL2 CASQ2 CBLL1 CCDC50 CCDC82 CCL19 CCN5 CCNG1 CD19 CD24 CD3D CD3G CD5 CD79A CD8A CEP126 CFAP418 CGN CHAMP1 CHN2 CILP CIMAP1C CKMT2 CLK1 CLOCK CLPX CMKLR1 CNEP1R1 CNTNAP5 COG5 COL10A1 COPB1 COX10 COX5A CPEB3 CPNE5 CR2 CRACR2B CREB5 CREM CRTC3 CSTF2 CTAGE6 CTCF CTCFL CTSB CTSK CXCL12 CXCR5 CYB561A3 CYB5R1 CYFIP2 DACH1 DAP3 DAPL1 DCTN6 DDX10 DENND2A DENND2D DHRS9 DLG2 DNAJC2 DNAJC25-GNG10 DNTTIP2 DPYS DROSHA DUSP28 DUSP6 DYNC1LI1 DYNLT3 E2F6 EAF2 EAPP EDEM3 EDN1 EFHD1 EIF1AD EIF3D EIF3E EIF4ENIF1 EIPR1 ELMO1 ELOVL7 ELP3 EMILIN1 ENSA ENTREP1 EPRS1 ERI1 ERI2 ERP29 ESM1 EXOC8 EXOSC7 EYA3 FAM20C FAM222B FAM241A FAM81A FBXL5 FBXO5 FCGR2B FCGR3A FCMR FCRL2 FCRL3 FCRLA FCRLB FDCSP FEM1B FGG FRY FRZB GEMIN5 GFI1 GFRA1 GGNBP2 GGT5 GOLGA8A GORASP2 GRAMD2A GRIK1 GSDME GTF2F2 GTF2H2 GTF3A GYG1 GZMK HACD4 HADH HAGHL HCCS HEATR5A HEBP1 HELQ HNRNPDL HNRNPH2 HNRNPH3 HOMER1 HS3ST2 HSD11B1 HSD17B14 HSP90AA1 HTR2B ICAM4 ICAM5 IGLL1 INTS12 IRAG1 IRAK4 ITGA5 JDP2 KANK1 KAZALD1 KDM4B KIAA0408 KIFBP KRT17 KRT27 LIMS1 LIPA LIX1L LRRC40 LRRCC1 LTV1 LY75 LY9 LYPLA1 LYSMD3 MANF MAP9 MED21 MFGE8 MINK1 MLLT10 MMGT1 MMP9 MMRN2 MPHOSPH6 MRAP2 MRPL47 MRPS27 MRPS30 MS4A1 MTHFD2L MUC16 MUSTN1 MYADM MYNN NAV3 NCR3 NDUFA5 NECTIN3 NHLRC2 NIPSNAP3A NOP53 NPL NRP2 NSD3 NUDT12 NUDT21 NXNL1 OSBP P2RY14 PABIR3 PALM2AKAP2 PARP1 PARP15 PARP16 PCDHB15 PDCD2L PDE3B PDE4DIP PDLIM1 PEX3 PEX5L PGAM4 PGBD3 PI4K2B PITX1 PLA2G4A PLA2G7 PLAA PLAGL1 PLIN5 PNRC2 POT1 POTEE POTEM POU2AF1 PPARGC1A PPAT PPIB PPIL3 PPP1R15B PPP3CB PRDM7 PRPH PRUNE2 PSD4 PSG9 PSMB1 PSMC2 PSMC6 PTDSS1 PTGDS PTGES2 PTGIS PTGR2 PTPRCAP PVRIG PYHIN1 RAB33A RAD50 RAG1 RAMP1 RANBP6 RANBP9 RANGRF RAP1B RAPGEF6 RARRES1 RASSF2 RBM3 RBM33 RBM45 RBMS1 REXO2 RFX2 RNF213 RNF214 ROBO2 RPL18A RPP25 RPRD1A RPRD2 RPRML RTN4IP1 RUMY4 S100A10 SAP130 SCIN SCN4B SDAD1 SDF2L1 SELENOM SELENOT SELL SEMA3C SEMA4D SENP6 SERPINE2 SETMAR SGMS2 SH3PXD2B SKP2 SLAMF1 SLAMF6 SLC12A2 SLC16A5 SLC18B1 SLC1A3 SLC25A33 SLC26A2 SLC29A3 SLC2A14 SLC30A5 SLC46A3 SLC4A4 SLC5A1 SLC71A1 SLMAP SMAD5 SMARCAL1 SMARCC1 SMC5 SMN1 SMOC2 SNRPE SNX14 SOCS4 SPN SPP1 SRP19 SRPX2 SRSF3 SSR4 STEAP2 STX7 SUCO SUGCT SULT1A1 SUMO1 SV2B SYF2 SYNPO2 SZRD1 TAF9 TAGLN2 TANK TBC1D15 TDRD3 TEDC1 TEX2 THAP12 THBS2 TIMM9 TLR10 TM4SF19 TMA16 TMC8 TMEM117 TMEM138 TMEM176B TMEM65 TMEM74B TNFRSF13B TNFRSF17 TOPORS TOX3 TPRKB TRABD2A TRAF3IP3 TRIP11 TRMT11 TRMT6 TRPM7 TSN TSNAX TUBA3D TUBA3E TUFM UBASH3B UBE2L3 UBXN4 UGP2 UNC13B VEGFA VEZT VPREB3 WDR12 WDR44 XPO1 XRCC4 YIPF4 YPEL5 ZCCHC10 ZNF101 ZNF14 ZNF143 ZNF207 ZNF445 ZNF507 ZNF597 ZNF669 ZNF74 ZNF790 ZNG1A ZNHIT6 ZNRF2
Column: 41598_2020_60228_MOESM3_ESM.xlsx-network_attribute_GSE76925-nodeName
Caption: The first gene with the highest module membership in module **2**  Supplementary Table 2

Genes (10): CD24 CTCF HSP90AA1 IRAK4 NAV3 PDE3B PSMC2 RAD50 SPP1 TOX3
Column: 41598_2020_Article_60228.nxml--Switch_GSE76925
Caption: found that they share COPD-related KEGG pathways (Table 1) and GO biological processes (Table **2**)  Common GO BP functional annotations. Table showing the GO Biological Processes shared between the two lists of switch genes obtained from the training and test set (i.e., GSE47460 and GSE7925)PSMC2HSP90AA1;IRAK4;EPRSPSMC2;IRAK4HSP90AA1;PSMC2;IRAK4CD24SELL;CD8ANAV3HSP90AA1;SELL;COPB1;PSMC2;YPEL5;GYG1HSP90AA1;SELL;COPB1;PSMC2;IRAK4;YPEL5;GYG1IRAK4SPP1RAD50HSP90AA1PDE3BTOX3CTCFRAD50;CD24

Genes (178): ADGRB3 ADGRL2 ADIRF ADRB1 ADRB2 AFAP1L1 AGER AHNAK AJUBA ALS2CL ANKRD29 ANKS1A ANXA3 AR ARAP3 ARHGEF10 ARHGEF26 ARHGEF4 ATOH8 BAIAP2 BCL2L2 BEND7 BFSP1 BTBD3 BTNL9 C1orf115 C1orf198 CA4 CASZ1 CAV1 CAV2 CAVIN1 CAVIN2 CCDC85A CDH13 CDH19 CLEC14A CLEC3B CLIC3 CLIC5 CNTN6 CPNE2 CTBP2 CTDSPL CTNNBIP1 CTNND1 DACH1 DAPK2 DENND3 DIPK1B DISP1 DMAC2 DOCK4 DOCK9 EDA EDNRB EFCC1 EML1 EMP2 ENTREP1 EPAS1 EPB41L5 EPS8L2 ERBB2 ESAM EXPH5 FAM174B FANCC FAXDC2 FGD5 FOXF1 FRY GALNT18 GDPD3 GIMAP8 GNA11 GNG11 GPD1L GPM6A GPM6B GRIA1 GRK5 HECW2 HIRIP3 HPCAL1 HPGD IGF1R INPP5A ITGA3 ITLN2 KANK2 KANK3 KCNMB4 KHDRBS2 KIAA0408 KIF17 LAMA3 LAMB2 LDB2 LIMCH1 LMCD1 LMO7 LMTK1 LRP4 MAOA MTURN MVB12B MYO9A MYZAP NCKAP5 NDRG4 NEBL NEDD4L NKD1 NOTCH4 NR3C2 NXF3 OCLN OLFML2A PCYOX1 PDZD2 PLCE1 PLEKHA1 PLLP PRKCZ PRPSAP1 PTPN21 PTPRB PTPRM RADIL RAI2 RALA RGCC RIN2 RNF144B ROBO4 RRAS RTKN2 S1PR1 SEMA3B SEMA5A SEMA6A SERTM1 SH3GL3 SHROOM2 SLC1A1 SLC2A12 SLIT2 SOSTDC1 SPOCK2 SPTBN1 ST6GALNAC5 STARD13 STXBP6 SULT1A2 SULT2B1 SUN1 SUSD2 TAOK2 TBX2 TGFBR2 TGFBR3 TIMP3 TLE5 TMEM100 TNNC1 TNS1 TNS3 TRPC3 TSPAN12 TSPAN13 VEZF1 VIPR1 VSIG2 WFS1 WNT7A WWC2 ZSCAN18
Column: 41598_2020_60228_MOESM4_ESM.xlsx-module_1-Gene_Symbol
Caption: membership can be computed as the correlation between its expression profile and the module eigengene1**3**  Supplementary Table 3

Genes (1305): A4GALT ABCC6 ABHD6 ABR ACAP1 ACAP3 ACBD4 ACE ACKR4 ACSF2 ACTL6B ACVRL1 ADA2 ADAM28 ADAM8 ADAMTS13 ADAMTS14 ADAMTSL3 ADGRE2 ADGRG6 ADIPOR2 AFF2 AGAP1 AGAP3 AGRN AIM2 AJAP1 AK1 AKAP11 ALCAM ALDH3A2 ALDH3B1 ALDOA AMDHD2 AMOTL2 AMPD2 ANGPTL1 ANK3 ANKRD11 ANKRD27 ANKRD46 ANO1 ANXA1 ANXA4 AOAH AP1M2 AP1S3 AP4M1 APBB1IP APC APLP2 APOBEC3C APOBEC3F APP AQP1 AQP4 AQP9 ARF5 ARHGAP15 ARHGAP21 ARHGAP22 ARHGAP31 ARHGAP44 ARHGAP9 ARHGEF12 ARHGEF16 ARHGEF2 ARHGEF3 ARHGEF35 ARHGEF40 ARHGEF5 ARHGEF9 ARL6 ARL6IP1 ARL8A ARMC10 ARMC6 ARRB2 ARRDC5 AS3MT ASGR2 ASH2L ASIC4 ASTN1 ATG3 ATG4C ATG4D ATP11C ATP13A4 ATP1A1 ATP1B1 ATP2B4 ATP6V0B ATP6V0E1 ATP7B ATP8B4 ATXN2 AVPR2 B4GALT4 B9D2 BAG1 BAIAP2 BASP1 BBS5 BBS9 BCAS3 BCAT1 BCL2A1 BDKRB1 BEX1 BEX3 BFAR BHLHE22 BICD2 BID BLK BLM BMP6 BNC1 BNIP2 BNIPL BPIFB2 BRD2 BRD3 BRI3 BRINP1 BRPF1 BRWD1 BSDC1 BSPRY BST1 BST2 BTBD6 BTC BUD13 C10orf67 C11orf52 C19orf33 C1QTNF2 C1QTNF5 C1R C1S C1orf116 C1orf210 C1orf35 C3 C3orf52 C6orf136 C8orf58 CA2 CA5B CAB39L CABCOCO1 CACNA1D CACNA2D2 CACNA2D3 CACNG4 CAD CADM1 CAMSAP2 CAPN2 CAPZA1 CAT CBFB CBLN4 CCBE1 CCDC28A CCDC88B CCDC9B CCK CCL11 CCL13 CCL19 CCL24 CCL8 CCM2 CCNB3 CCR10 CCR7 CD164 CD19 CD27 CD33 CD37 CD4 CD48 CD55 CD69 CD8A CD8B CD96 CD99L2 CDA CDC14A CDC23 CDC42BPA CDC42BPB CDC42BPG CDH1 CDH22 CDH5 CDHR3 CDK14 CDKL1 CEL CENATAC CENPO CENPW CEP170B CEP83 CEP85L CERS2 CFAP107 CFAP20 CFAP36 CFB CFLAR CGN CGNL1 CHCHD2 CHCHD4 CHCHD6 CHKA CHRDL2 CHRM2 CHRM3 CHST1 CHST10 CIMAP1C CISD2 CIT CKLF CLC CLDN18 CLDN3 CLDN4 CLDN7 CLEC10A CLEC11A CLEC4A CLEC4D CLEC4G CLEC5A CLEC7A CLN6 CMAS CMTM8 CNFN CNKSR1 CNNM3 CNNM4 CNPY3 COBL COG1 COG7 COL10A1 COL11A2 COL12A1 COL4A2 COL4A3 COL4A4 COMTD1 CORO1A CORO1B COTL1 COX4I2 COXFA4L3 CPNE5 CPSF4 CPZ CRACDL CRACR2B CREB3L1 CRELD2 CRIP1 CRIP2 CRLF1 CSK CSNK1E CSNK2A1 CSTPP1 CTBP2 CTDSP2 CTF1 CTNNA1 CTNND2 CTSK CTSS CTTN CTTNBP2NL CTXN1 CWC15 CWC25 CXCL12 CXCL13 CYB561 CYB561A3 CYBB CYCS CYGB CYP3A5 CYP3A7 CYP4B1 CYP4Z1 CYRIB CYSTM1 CYTH2 DAAM1 DAB2 DAG1 DAPK3 DCAF7 DCTPP1 DDAH1 DDAH2 DDX23 DENND2A DENND6A DERA DERL2 DERL3 DGAT2 DGCR2 DHRS12 DHRS2 DIAPH2 DIDO1 DLGAP4 DLL4 DMAP1 DMTN DNAJB9 DNALI1 DOCK10 DOCK3 DOK3 DOK6 DOK7 DPEP1 DPYSL2 DPYSL3 DRAM2 DRC4 DSTYK DUOX1 DUSP2 DUSP3 DUSP6 DYM DYNC1H1 DYNC2I2 E4F1 EAF2 ECI1 EDN1 EEF1B2 EFNA1 EFNB1 EGFLAM EHD2 EIF2AK2 EIF3F EIF3K EIF3L EIF3M EIF4A1 ELOF1 EMX1 ENHO ENKD1 EPB41L2 EPB41L4B EPCAM EPHX3 EPN2 EPOR EPPK1 ERBB3 ERI1 ERMP1 ERRFI1 ESRP1 ESRP2 ESYT3 ETFB ETV5 EVA1A EVX1 EXOC2 EXOC3L1 EXOC7 EXOSC10 EXOSC5 EZR F13A1 FAM107A FAM124B FAM131A FAM131C FAM161B FAM167A FAM178B FAM184A FAP FARP1 FARSA FASTK FBLN2 FBXL2 FBXL6 FBXO21 FBXO22 FBXO25 FBXO7 FBXO8 FCAR FCER1G FCGR2A FCGR2B FCMR FCN1 FCRL2 FCRL5 FCRLA FFAR2 FGF7 FGL2 FHL2 FIBIN FKBP1B FKBP4 FLT4 FOLR1 FOLR2 FOXA2 FOXF2 FOXN3 FOXP1 FOXP2 FRYL FRZB FTHL17 FUBP1 FUT6 FXYD5 FYB1 FZD5 FZD6 FZD8 GAB1 GABARAP GALNT5 GAPVD1 GBA3 GBGT1 GCA GDF6 GEMIN5 GFOD2 GGN GHR GIGYF2 GIMAP6 GKAP1 GKN2 GLIPR1 GLUD1 GLUD2 GMPPB GNAI2 GNB1 GOLGB1 GPC4 GPIHBP1 GPR107 GPR18 GPR183 GPR39 GPR65 GPR84 GPRC5A GPX1 GRAMD2A GRHL2 GRM8 GSK3B GSTK1 GSTP1 GTF2IRD2 GUCY1A2 H3-3B H4C3 HACD1 HAPLN3 HARS2 HCLS1 HDAC6 HERC2 HERPUD2 HGF HID1 HIGD1B HIP1 HLA-DMB HLA-E HLA-F HNRNPA1 HOMER3 HOPX HOXB5 HOXC4 HOXC6 HOXC8 HOXC9 HPS5 HPS6 HPSE HS3ST2 HSBP1 HSD17B14 HSD17B6 HSF1 HSPA4 HTR2B HTT IBA57 ICAM2 ICAM3 IDH2 IFI16 IFI27 IFITM1 IFNGR1 IFT140 IFT57 IGDCC4 IGF1 IGFALS IGLL1 IGSF6 IKBKE IL11 IL13RA2 IL16 IL17RE IL1B IL1RN IL20RA IL23A IMPDH2 INF2 ING4 INO80 INPP1 INSL3 INTS3 IQCN IQGAP2 IQSEC2 IRAG2 IRF2BP2 IRF6 IRX1 ITGA10 ITGB2 ITM2A ITPR3 ITPRID2 ITSN2 JADE1 JCHAIN JDP2 JPH1 JSRP1 JTB JUP KAT5 KCNAB2 KCNH3 KCNK15 KCNK17 KCNN4 KCNQ2 KCNS3 KCTD2 KCTD3 KDF1 KDR KIAA0232 KIAA0753 KIAA1217 KIAA1328 KIAA2013 KIF13B KIF26B KIFBP KIRREL2 KLC3 KLF13 KLF16 KLF6 KLF7 KMO KRABD4 KRT19 KRT4 KRT7 KRT8 KRT81 KRT83 KRTAP2-4 L3MBTL4 LAMA5 LAMB3 LAMC2 LAMP1 LAPTM4A LAS1L LAT2 LBHD1 LCAT LCE1A LCE1C LDHB LEAP2 LEPR LFNG LIF LILRA1 LIMD1 LIME1 LIPH LLGL2 LMAN2L LMNA LNX2 LOXL1 LOXL3 LPCAT3 LPIN2 LPIN3 LRCH2 LRP1 LRP5 LRRC1 LRRC25 LRRC36 LRRFIP2 LRRN2 LRRN3 LSM10 LTB LUM LYSMD4 MAL2 MAN2A1 MAN2B1 MAP1S MAP3K3 MAP3K6 MAP4K2 MAPRE2 MARCHF1 MATN3 MBD4 MBOAT2 MBOAT7 MCU MDC1 MEAF6 MEI1 MEIS1 MEMO1 MEX3D MFAP2 MFN2 MFSD6 MGLL MIDEAS MIEF2 MINDY2 MISP MKNK2 MKRN1 MMEL1 MMP11 MMP17 MMP23B MNDA MOB1A MOK MOXD1 MPEG1 MPP3 MPPE1 MR1 MROH5 MRPL23 MRPL49 MS4A1 MS4A2 MS4A4A MS4A6A MSC MSRB1 MST1R MT3 MTARC2 MTHFD1L MUC15 MXD1 MYADM MYL12A MYL12B MYO1C MYO1F MYO5B MYO9B MYOZ3 MZB1 N4BP1 NAA10 NAA20 NABP1 NAMPT NCAPH2 NCBP2 NCF1 NCF2 NCF4 NCOA1 NCOA3 NCOA5 NCOA6 NCOR1 NCOR2 NDEL1 NDNF NDRG1 NDUFA11 NDUFA3 NEDD9 NEO1 NFE2 NHERF1 NINJ1 NINJ2 NIPA2 NKX2-1 NKX2-3 NLE1 NMT1 NNMT NOS2 NOSTRIN NPB NPFF NPHP1 NPL NPNT NPR1 NPR3 NR0B2 NRBP2 NSFL1C NSMCE4A NTF4 NTN4 NTNG1 NUDT22 NUMA1 NUMB NUS1 NXPH3 NYX OAF OBSCN OGDH OGFR OGFRL1 OMP OPHN1 OR10H2 OSM OTOF OTULINL OXT P2RY1 P2RY2 P2RY6 P3H2 P4HA2 PABPC3 PACSIN2 PAG1 PALMD PALS1 PAMR1 PAPPA PAPSS2 PARD3 PARD6B PARVG PATJ PAWR PCBP4 PCDH12 PCDHGA12 PCDHGA2 PCDHGA3 PCDHGB4 PCNA PCSK1N PCYT1B PDCD7 PDCL3 PDE1A PDE1C PDE6A PDGFB PDK1 PEBP4 PECAM1 PEF1 PERP PFKFB2 PGAP3 PGM2 PHACTR2 PHLDB1 PHLPP1 PHPT1 PHRF1 PIAS1 PICK1 PIGQ PIK3CD PIM2 PIP5K1B PITPNM2 PITX3 PKDCC PKP3 PLA2G1B PLA2G2A PLA2G6 PLA2G7 PLAU PLCB1 PLEK PLTP PLXNA2 PLXNB1 PNMT PNPO PODN PODNL1 POGK POGZ POLA1 POPDC1 POU2AF1 POU2F2 PPFIBP1 PPIF PPL PPM1A PPM1F PPM1M PPP1R12C PPP1R14B PPP1R9A PPP2CB PPP2R5A PPP2R5B PRDM5 PREB PRELID1 PRICKLE2 PRKAB1 PROK2 PROP1 PROSER2 PRPSAP2 PRR13 PRRG2 PRRG4 PRRT1 PRRX1 PRSS8 PRX PRXL2A PTGR3 PTK2 PTK2B PTPN14 PTPN2 PTPN22 PTPN6 PTPN7 PTPRCAP PTPRF PTTG1IP PTX3 PUSL1 PWWP2B PXDC1 PXN PYCARD PYGL QPCT QPRT QRICH2 RAB17 RAB25 RAB33A RAB3IL1 RAB3IP RAB40B RAB5B RAB5IF RAC2 RALGPS1 RANBP10 RANBP17 RAPGEF4 RAPGEF5 RARRES1 RASSF7 RBM17 RBM22 RC3H1 RCN2 RCN3 RDH10 RDH13 REEP5 REPS2 RERG RET REXO1 RFX2 RGL4 RGS19 RGS9 RGS9BP RHOA RHOBTB1 RHOBTB2 RHOH RHOQ RILPL1 RIMKLA RIPK4 RIPPLY3 RMDN1 RNASE2 RNASE3 RNASE6 RNASET2 RNF146 ROBO2 ROR1 RORA RORC RPL13A RPL15 RPL17 RPL18 RPL18A RPL29 RPL5 RPLP0 RPP38 RPP40 RPS19 RPS6KA2 RS1 RUBCNL RUNX1 RXFP1 S100A10 S100A3 S100A4 S100A6 S100A8 S100A9 SACK1E SAMD11 SAMSN1 SART3 SASH1 SASH3 SBSPON SCAI SCD5 SCEL SCN4B SCNN1A SCNN1B SDC4 SEL1L3 SELENBP1 SELL SEMA6C SERINC3 SERPINA3 SERPINB6 SERPINE2 SESN1 SESN2 SESTD1 SETD4 SFTA2 SGIP1 SGMS2 SH2B2 SH2B3 SH2D3A SH3BGRL3 SH3BP4 SH3BP5L SH3GL2 SH3RF1 SHANK2 SHARPIN SHC3 SHROOM3 SHROOM4 SIGMAR1 SIRPG SIT1 SLAMF1 SLAMF7 SLC12A2 SLC16A5 SLC18B1 SLC1A3 SLC1A5 SLC25A17 SLC25A4 SLC25A43 SLC27A3 SLC35E4 SLC37A1 SLC37A2 SLC38A6 SLC39A13 SLC39A8 SLC43A2 SLC45A3 SLC5A1 SLC5A6 SLC60A1 SLFNL1 SMAD7 SMARCC2 SMOC2 SMPD4 SMR3A SNAI3 SNRNP35 SNX15 SNX24 SNX7 SOAT1 SOD1 SORT1 SOX7 SPATA13 SPIB SPINT2 SPNS3 SPON1 SPRED2 SPRING1 SPRYD7 SPSB4 SPTAN1 SRGAP2 SRGN SRPRA SSBP2 SSR2 ST6GALNAC2 ST6GALNAC3 ST7 STAB1 STAMBP STAP1 STARD3NL STARD7 STARD8 STEAP2 STOML2 STOX2 STPG1 STX2 STX3 STXBP1 SULF1 SULF2 SUSD3 SV2B SYCP2L SYNC SYNE1 SYNE2 SYNGR1 SYNGR4 SYNJ2BP SYNPO2L SYT17 TACC1 TACC2 TACSTD2 TAF1C TAGLN2 TANC1 TAOK1 TAPT1 TBC1D10B TBC1D2 TBC1D20 TBXAS1 TCAF1 TCAP TDP1 TDRD7 TECPR1 TENT5B TES TGFB2 THSD4 TIMM22 TIMM8A TINF2 TIPE2 TJP2 TLE2 TLK2 TLR1 TLR10 TLR9 TM9SF3 TMBIM4 TMC6 TMEM106C TMEM125 TMEM138 TMEM139 TMEM141 TMEM150C TMEM151A TMEM167A TMEM176A TMEM176B TMEM184B TMEM204 TMEM245 TMEM38B TMEM43 TMEM44 TMEM45A TMEM47 TMEM59L TMEM71 TMEM74B TMEM87A TMEM9B TMOD3 TMPRSS2 TMSB15A TNFAIP8 TNFRSF10C TNFRSF13B TNFRSF17 TNFRSF18 TNFRSF1B TNNI3 TOM1L2 TOX2 TP53BP2 TPCN1 TPP1 TPPP TPPP3 TPSD1 TRAF3IP3 TRAK1 TREM2 TREML2 TRIM24 TRIM59 TRIR TRNP1 TSC22D1 TSC22D3 TSG101 TSPAN18 TSPOAP1 TTC19 TTC39C TTLL7 TTN TUBB3 TUBB6 TUFT1 TULP3 TXNL4A TYROBP UBB UBE2D1 UBE2J1 UBL3 UBTD1 UBXN10 UCHL3 UCK2 UGP2 UIMC1 UNC13B UPK1B USP13 USP39 USP43 USP44 USP54 UTRN UXS1 UXT VAPB VAV1 VCAM1 VEGFA VEPH1 VEZT VMP1 VNN1 VNN2 VPREB3 VPS37B VSNL1 VWA7 WASF2 WDR12 WDR13 WDR73 WDSUB1 WDTC1 WFDC3 WNT10A WRNIP1 WWC1 WWC3 WWP2 XKR6 YIPF2 ZBED2 ZBED3 ZBP1 ZBTB17 ZBTB32 ZBTB8A ZC2HC1C ZC3H14 ZC3H4 ZC3H7A ZC4H2 ZCCHC24 ZDHHC11 ZDHHC14 ZDHHC18 ZDHHC23 ZFYVE27 ZFYVE9 ZMYND11 ZNF106 ZNF135 ZNF205 ZNF211 ZNF219 ZNF23 ZNF235 ZNF267 ZNF3 ZNF362 ZNF365 ZNF366 ZNF395 ZNF425 ZNF454 ZNF462 ZNF471 ZNF500 ZNF526 ZNF609 ZNF629 ZNF644 ZNF653 ZNF7 ZNF771 ZNRF1 ZPR1 ZXDC
Column: 41598_2020_60228_MOESM4_ESM.xlsx-module_2-Gene_Symbol
Caption: membership can be computed as the correlation between its expression profile and the module eigengene1**3**  Supplementary Table 3

Paper: PMC7042269 (part 1 of 3)
